Paper: PMC6986967
Source: Rummagene, which extracts columns of genes from supplementary tables. Genes are given as human symbols even where the study used another organism, and not in the table's order.

Column: jptm-2019-11-05.nxml--Affected_gene
Caption: and most other genetic alterations except NF2 are mainly found in skull base tumors (**Table 4**)  Clinicopathological features related to genetic alteration in meningiomasNF2TransitionalTRAF7SecretoryKLF4AKT1SMOOlfactory groovePIK3CAPOLR2ATERTSMARCB1SMARCE1High grade, poorBAP1
Genes (12): ELL, NF2, SMARCB1, VHL, PTEN, LMNA, APC, SMARCE1, PTCH1, BAP1, CREBBP, SUFU

Column: jptm-2019-11-05.nxml--Gene
Genes (11): SMO, SMARCE1, TRAF7, POLR2A, TERT, AKT1, PIK3CA, BAP1, NF2, SMARCB1, KLF4
